Gene lists read by software from the paper's tables and supplementary files (Rummagene). Names were converted to human gene symbols, whatever the organism studied; row order is not kept.

Genes (17): TAL1 ABL1 NKX2-5 NUP98 ZFP36L2 RUNX1 HOXA13 MLLT10 MED12 ETV6 TLX3 JAK2 TLX1 KMT2A LMO1 CBFB NUP214
Column: BLOOD_BLD-2024-027270-mmc3.xlsx-Metadata-Molecular_Subtype

Genes (732): CCND2 GLIPR1 RPL36AL H2AC8 FSCN1 YBX3 RHOBTB3 RPLP0 ATRNL1 NET1 CXXC5 SDCCAG8 RPGR PTPN6 GOLGA8R RPS6 KRT18 SLC25A36 SELENOP DIPK1B DUSP10 RHPN1 TRAF5 LIMS1 ZNF521 TCEAL4 CHST12 NEK10 CLK1 PLAC8 CEBPB STING1 CHD9 STMN3 USP44 PYCARD RPL37A CLEC2B SRI BCL2 RAC1 MDFI MACROH2A1 NR3C1 EIF3M SEPTIN6 HCST EGR1 RNASET2 ATP2C1 CASP6 H1-2 CD37 IQGAP2 ST8SIA6 CST7 COMMD7 IGFBP7 CD63 RPAP2 RSL24D1 RPL18A RPS5 CD151 ITM2A IFITM3 MTIF3 SLC38A1 DYNLL1 SELL DIPK1C RAB7B LRRFIP1 ICAM3 GBP2 INPP4B GPR174 TMEM123 H3-3B TIA1 SPINK2 ITM2C PECAM1 ITGB2 BPTF CD164 CASP8 IGF2BP2 AREG MGST1 PBXIP1 ZNF326 GADD45B UPF2 PTTG1IP SLC9D1 RPL7 RPL14 S100A6 LMNA ATF3 MRPL33 TFPI HOXB3 STAT1 EIF3E FXYD5 MX1 TARBP1 H1-4 RPL13A HLA-DMA GZMA PRSS57 SSBP2 IMPDH2 NT5DC3 CST3 MAN1A1 NKG7 FNBP4 HOXA10 RABAC1 IGSF10 ATRX RPL22L1 ATXN1 LUC7L3 MBOAT7 ARRDC3 PNRC1 FTO IFITM2 CRHBP MAP7 PTPN14 WASHC4 RPL38 CXCL8 SKAP2 H2AJ HOMER3 TPT1 H4C3 IDS NFKBIA TYROBP NRXN2 EPC1 ZBTB20 TUT4 TFDP2 ITPR2 H2BC18 ETS1 B2M BCR RPL10 DST ZMIZ1 LTBP1 KLF6 HOXB4 CD9 TOX CTSW IER2 COMMD6 HLA-DRB5 SSBP4 PRXL2C RNF220 IRF1 SOX4 CITED2 CCNA1 UBC UBA52 SNCAIP XAF1 PKD2 RBPMS MCL1 MIS18BP1 PCMTD1 MPG MAFG APEX1 C1orf162 CD47 CD34 PNISR AIF1 MMP2 H1-0 RPS21 TXNIP BNIP3L ZNF22 GMDS CD74 ARMH1 FXR1 TSPAN2 TBCC RPL26 CCNL1 LST1 RPL22 S100A4 NOG DYNLT5 AVP PIK3R1 RPS23 HLA-A H2BC15 BAHCC1 CRBN SNCA MYO1F ISG15 PLCB1 VANGL1 RPS8 SATB1 DENND11 RPS19 DAD1 DNAJC1 ZFP36L2 CYTH4 IGF1R ANKRD28 PURA WDR45B MSRB3 ANXA2R CUX1 IFI44 HLA-DRA EBPL IRF2BP2 EEF1B2 FOSL2 LAPTM4B LRRC75A MYCN HLA-C ACTN4 RPL23A RPS11 SPAG6 RPL34 H2AC11 RCSD1 RPS27L QPRT DDAH2 ATP6V0E1 GRHPR DARS1 GNG5 KLF9 SAT1 RPS3 RPS10 ITM2B RPS29 ZSCAN18 BTF3 PRDX1 LEPROT CD200 ATP8B4 C1QTNF4 ATXN7L3B RPS18 LTBP3 SMC4 NKTR TMEM219 RPL41 TNRC18 ZNF439 HHEX TPM4 HSP90AB1 CASP3 REX1BD KAT6B SORL1 NPM1 ARL6IP5 GYPC CA5B MAT2A UBB NFIX TTC27 AMN WDR83OS LSM7 RPL28 SPNS2 SQSTM1 GSTP1 GOLGA8N RPL7A CREBRF CPXM1 PTPRE FOSB NCOA4 MIDN RPL15 TPD52 TANK RPL11 HOXA11 CLIC1 PLIN3 FCER1G H1-3 SYNGR1 P2RY1 GOLGA8B LRMDA NACA TSC22D1 KDM5B C3orf80 VAMP8 ETV6 RPL31 SHISA2 ARSD RPL35 RHOG DNAJB6 COMMD3 BMI1 LY6E VASP OCIAD2 HHIP DSC2 MYL6 RPL8 JUN HLA-DPB1 KLF2 PNN TTC3 CALCOCO2 HLA-DQB1 NCOA7 CARD19 ZNRF1 POLR1F BBX RPS27A EIF4A2 HLA-DRB1 AKAP9 RPL32 H2BC21 RPL39 MSI2 HNRNPA1 ZFP36 IL18 MCTP2 TGFB1 SPNS3 SCAF11 FOS FLT3 PSIP1 NCOR2 PPDPF PPA1 SLC75A1 MLLT3 RPS28 CCNB1IP1 PPP1R10 IGFBP2 ZKSCAN1 ORAI1 MZB1 STK26 ENO1 GLUL NPDC1 PLEKHA5 SH3BGRL3 GOLIM4 TSTD1 RBM3 PPM1K RPL17 CDC42SE2 RPL13 CFD FTH1 ZNF91 ZEB2 CD44 RPL3 CLNS1A ARGLU1 IFRD1 CAPG KMT2A HOXA6 CMBL SLC39A10 SERINC5 JUNB PTH2 FOXP1 NDUFS5 CFAP36 RSL1D1 RFLNB RPL30 LATS2 KRT8 EVA1B EEF2 H2BC5 TMT1A CD52 GNPTAB RPL24 RPL9 EIF4A1 LGALS3BP ZRANB2 IGLL1 RACK1 CHST11 MATK RPL5 HOPX EIF2AK2 SPATC1L BEX2 FHIP2A CAMLG HLA-B RSRP1 HINT1 AKR1C3 CDK6 EMP3 TSPOAP1 EID1 C12orf57 CTSS SERPINB1 SYTL1 CIRBP PPP1R18 SOD2 HMGA2 KANSL1 HSH2D TMX4 PROK2 RPL29 GAPT CP RPS12 IFI16 APPL1 LGALS1 ZMYM2 SYNE2 PGM2L1 EGFL7 RHOH RPS2 ENG ATF7IP2 RPL18 RPS15 TARS3 PLPPR3 CD59 RPS9 PTGER2 RASGRP3 KHDRBS3 SIX3 EMP1 CFLAR HOXA3 N4BP2L2 CDCA7L IRX3 RPS3A CLINT1 RPL35A TNRC6B RAB8A GATA2 RPL10A PTEN NOP53 PTMS TENT5A OGT KIT MEF2C JUND MYL12A TAF1D RPS4X AMD1 FOXC1 PAG1 MAP3K8 ACAP1 CDKN1C XBP1 EAF2 SLC17A9 ARID4B RPS4Y1 ANXA2 SUMO3 HOXB2 NBDY DNTT NPW RIN3 RBIS PLEK CEBPG RPS7 CYTL1 BAALC SEPTIN11 OCLN ANXA1 RCN2 UBE2E3 BEX4 LPCAT2 CYBA TMEM65 PEBP1 APLP2 STAT3 ST18 TRPS1 ZNF503 TXN ZBTB10 SPART CALR GBP4 ZEB1 MAFF ERG SINHCAF NFIL3 ARID1B PTPN7 GUCY1A1 MIB1 EEF1A1 SLC4A7 JARID2 GCC2 GLS RPS27 TRH CEBPA MACF1 SERPINB6 ERAP2 MGLL ATP2B1 MAMDC2 ANGPT1 RPS15A RPL6 NEGR1 MYL12B MED13L CD99 RNF130 MTURN S100A11 H2AC6 CNST FAM117A ODF2L BCL11A ADA SMIM3 JUP HLA-E MYC SMIM26 FKBP5 RAB13 CCS FNBP1 RUFY3 HOXA5 EIF2S3 GPR27 ARHGAP5 MYADM LMO4 ABI2 LAPTM4A ITGA4 PLCG2 CAT SAP30 MEST MDM4 ZNF292 TNFSF10 PBX3 MECOM HOXA7 MAGED2 VSIR LMO2 IFI6 FTL RNF125 RPS26 SRSF8 SLC25A29 NPR3 BTG2 RUNX1 SDCBP GNA15 TSPO TAOK3 S1PR4 HOXA9 SMIM24 RILPL2 RAMP1 LYN NFKBIZ PFDN5 SPI1 RPS14 PLAAT4 ZNF609 PROM1 EPS15 HMGN3 CD81 TALDO1 CAVIN2 DUSP1 CASP4 RPL12 BSPRY GNG11 TESC CCN2 BST2 HLA-DPA1 DDX17 PDZD8 ASAH1 VIM GSN INPP5D RPL36 CCNI CRYGD RALGPS2 SYPL1 LSP1 RHEX NPTX2 DPPA4 BIN2 IFI44L KLHL24 MEIS1 TMIGD2 PDE4B CEBPD SRGN CDC42EP3 RBM39 TCF4 CFP CEP170 PLAGL1 SPN RPS24 BEX3 VAT1L KPNA5 LYL1 EMID1 ARL6IP4 RIPK2 LAT2 ANP32B ADGRE5 ERGIC1 CLDN10 RPS25 N4BP2 TIMP1 CEP70 AHNAK H4C5 RPL36A RPL37 SRSF5 NRIP1 TAGLN2 ATP1B1 CCDC59 CRIP2
Column: BLOOD_BLD-2024-027270-mmc6.xlsx-Up-regulated_HSPC-like_genes-GeneName

Genes (1416): PXDN CLTC WDR7 NRXN3 TSHR BTAF1 PPIB PTP4A2 S100A12 ARK2N FRMD4B SELPLG OSTF1 PDXK SREK1 PCM1 NSD2 GSTM3 RETREG1 CXCR4 COX14 ZNF608 CSTA PIK3CD MRPL34 BCL11B PRDM2 MAD2L2 HEXIM1 TOP1 AP1S2 EVI2B CAMK1 IQSEC1 PPP1CC ITGA1 DOCK11 UBE2S CDKAL1 ATP5ME LUC7L2 TK1 CDC42 MT1F RAB18 TLR4 RAB1B CNPY3 MCM4 SERPINA1 FUT4 CD19 ARHGAP15 GNB1 NDUFB7 PIM1 BNIP2 TNPO1 COX5B NEDD9 CFL1 LRIG1 GGA2 PLD4 PRKAR2B RUBCNL ATAD2 BAZ1A HERPUD1 KLHL5 GPX4 FAM174C MT-ND4 TNKS CDR2 UCP2 NPLOC4 ARL15 TXNDC17 ERC1 DNMT1 LMBRD1 FYN NBAS ABHD17A CITED4 CD79A ATXN7 PDLIM1 MTMR3 RNASEH2B DENND3 SLC16A3 BTG3 KIF5B CD28 FPR1 CD109 GM2A ATP8A1 DPEP1 MARCKSL1 SHKBP1 SCN2A CD180 NASP CSF1R ADCY7 PPT1 YWHAH FAM120A TYMP INO80 KLF4 MAP1A ALDH3A2 FBXW11 ANAPC10 NUP50 NRGN NCOR1 HNRNPAB MAPK1 CBX1 FLOT2 NRF1 CD84 ARHGAP26 WTAP CYBB PPP1R27 SRPK2 ITGAM BCL7A FAF1 CALU CR1 MBD3 CENPF PPP4R3B FUT8 M6PR PCNA UHRF2 CBR1 COX6A1 PPP1CB HSPA5 PPP1R2 FKBP1A LILRB3 EMILIN2 YIF1B CTSL GATA1 UBE2C PLXNB2 EVI2A CD300E NGLY1 RNF38 FOXJ3 NT5C2 PLEC MYH10 RGS10 REPS1 BLK MKI67 RPS6KA1 CD24 MAP3K3 ATP1A1 EHMT1 REEP3 PHF21A RSRC1 PHTF2 ARL2 ROGDI PAN3 PSME2 TTC7A HIPK2 AFF4 C12orf75 C3AR1 SMC1A FCGR2A WDR1 CHCHD3 DHFR KCNK12 F13A1 RUNX3 VAPA GNA12 H1-5 AP5B1 CPSF6 BST1 UQCRC1 PSPC1 APOBEC3C LAMTOR4 LY86 STAG3 NDUFA6 CCDC88B MCM7 ZFAND3 PPP6R2 STMN1 HDAC9 TMBIM6 PRMT7 SLC11A1 CTBP2 CACYBP NFAM1 PRKCH WDFY4 TASL CD1D MYD88 AOAH GPAA1 RABL6 SHMT2 MSL2 MSR1 TRAT1 STK32B SLC37A3 GPCPD1 P2RY13 MICOS10 DNAJC9 PPP3CA HEXB GIMAP4 PSMB3 ALDH3B1 CD70 EPB41 PPM1A DYM RGL1 PPP1R14A FCGR1A CLEC7A CD22 NR3C2 PCGF5 RBPMS2 MSH6 NCOA3 TUBA1C ZNF407 ATG3 SHOC2 CTSA TMEM131L FBXL5 ARAP1 PRKCB LYZ IMMP2L KCNE5 SNX9 USP9X RPS17 NIN KIF16B POU2F2 TMPO GAS7 GRN R3HCC1L CLTB MYO18B IRAK3 CHST2 SPPL3 EVL MAL SSR1 BRI3 ALDH1A1 MBOAT2 MT2A FBXO9 FAM50A MTPN LRPAP1 LDLR CES1 POLE4 USP47 VIPR2 SOX11 ADARB2 LTB CMTM8 MRPL41 PEAK1 ASAP1 RALB UHRF1 LRRC58 UBR3 CD1B HLA-DQA2 GRAP2 S100A9 STK38 GNAI2 DNAJC5 DDOST TCIRG1 TNRC6C FYB1 FBP1 GLB1 SPTBN1 GAS2 CDC27 CTDNEP1 ARB2A FERMT3 MS4A4A WARS1 ALOX5 ACADVL PARP15 HK3 RGCC KMT2E VPS13B PCBP1 KCNK6 SSH2 RAB11FIP1 RNF149 RB1 UBAC2 CYGB UQCR10 CACNA2D4 TBC1D22A PGP RAP1B TOP2B RXRA CREBBP SPIB SETD2 UBE2J1 IFITM1 ARHGAP30 ZCCHC7 DOK3 CDS2 EBF1 JAML ACTR3 MLEC MNDA CARHSP1 SCGB3A1 CAST RSF1 ARID2 ELOVL5 STXBP2 SELENOO PIP4K2A CCDC167 HMGB1 MAD1L1 PHGDH PSMA7 GLRX CDC40 CMTM7 FES SLA XYLT1 UNC93B1 ANKHD1 DUSP2 PHLPP1 RBM26 CDK14 COX4I1 PDS5A CDKN2A DEK ANTKMT P4HB AAK1 TLE1 AP2S1 CD55 APOBR PAPPA HSPH1 TLN1 MT-CO3 TPI1 AP3D1 UBL3 CD33 ZC3HAV1 MYDGF MDM2 EIF2AK3 MCMBP HMGB2 ANXA5 MCM3 COTL1 GNS RAB7A CAPZB ATP5PD GCHFR ESYT2 DOCK2 MAP2K3 RNPEP BABAM2 BRCA2 TIAM2 SMG7 TNFRSF1B PSMD7 MAFB FXYD2 FCN1 BIRC6 CYSLTR2 MTMR11 SLC38A10 FLOT1 ARPC2 CASD1 PLAUR SCAI GHITM ACAP2 JTB FAM107B DBNL ZNF107 TRPM2 ITGAL CHD1 JPT1 STAB1 ENTPD1 PLCL2 BLNK PPP1R16B GAB1 CD3G NAA38 IRF8 PRKCE TPST2 CAPZA1 TCF3 NAIP COPS9 ATP1B3 ITCH TPX2 SNX10 SEC11A CD14 SYNGR2 DENND4A LILRA2 WASF1 MYEF2 FRAT1 NPC2 SESTD1 FHIT FOXK2 UFD1 AKR7A2 GCA ATL3 CDK2AP2 USP1 LSM4 RAB31 PCNX1 SNRPG PCDH9 TCERG1 SMCHD1 EIF4G2 HK1 ADCYAP1 GAPDH FUS COX8A MMRN1 CSF2RB SMC2 TRAF4 IFI27L2 TKTL1 TOP2A NFATC3 LPAR6 EIF2AK1 GPSM3 AGTRAP ERP29 WIPF1 NEIL1 PUM1 BMP2K RELL1 SMAD2 OSBPL8 ENOSF1 STAC3 SLC9A9 USP15 MVP PPP2R2A RSU1 NDUFA1 CRIM1 SH3KBP1 SPTA1 POLR2E CSGALNACT1 PTPRJ PRRG4 DGKZ IRS2 CLSPN PPP3CC PLBD1 NEO1 PLIN2 H2AZ2 NLRC5 COX7B BSG ARFGEF2 ANP32E RBM33 FDPS HSP90B1 RNASE2 LYAR CCL3 ZAP70 ELANE PKM SECISBP2L NUSAP1 CALM1 HSPB1 CD4 SDF2L1 BRAF R3HDM1 ZHX2 GNA13 SOS1 MT1X DLGAP2 SETD7 MYH9 NKX3-1 MAML3 MPO CENPP SAMHD1 CDK5RAP3 ACSL1 RASSF2 PALM2AKAP2 BLVRA DPYSL2 HPGD TMEM106C FOXN3 GNB2 SASH3 HBG2 IRF4 ATP6AP1 EREG RFTN1 CDC73 KLF1 RIPOR2 LMNB1 GZMM RAP1GDS1 CNOT6 ATP6V0A1 MYB CPPED1 RHOU WWOX LAMTOR2 S100A8 BIRC5 TIMP2 VTI1A MYO18A DUSP6 SENP6 MGAT5 CCL5 LARGE1 S100A16 BANK1 EIF4EBP1 RHAG TUBA1A ZNF644 SLC7A7 WDR70 TRABD RAC2 TBC1D5 RBM38 UBASH3B RBM47 COP1 PLAAT3 RC3H1 DDHD1 SERPINI1 HLA-DQA1 RAB5IF MAML2 TLK1 ATM RICTOR CD72 GLG1 LRRC59 LAMP5 SIRPB1 IGSF6 FNDC3A DENND10 FBXW7 MICAL2 EIF4G1 MT-ND4L C2 MAP4K3 NIBAN3 NDUFB9 PPM1G PGK1 NUCKS1 BRWD1 SNRPN STIM2 GUK1 MAP4K5 SNX29 CALM2 ADIPOR2 MIER1 FADS1 EEF1G CDA ADA2 GLIPR2 PIAS1 MS4A6A CLEC11A TGOLN2 SLC43A3 KDM1A PTDSS1 CAMK2D IRAK1 LY6H PGGHG GGH CD93 SMYD3 CDKN2D PSD3 ARHGDIB TPSAB1 ARPC1B AP1B1 TSPYL2 NENF AFDN RAB1A FCGR2B CHCHD2 TMEM243 NLK PGD TCL1A BRF1 GRB2 YWHAB JCHAIN NADK MSRB1 SEC24B PLEKHJ1 LRRC8C ATP6V1F PTK2B LILRB4 CSTB RFX7 JOSD2 CCDC91 SBF2 SCUBE1 ECM1 ATP5MF SNX2 FGL2 CD38 NCKAP1L GNG7 SLMAP FUBP1 SCAF8 CYTH3 MTHFD2 TPSB2 RAB5C ARFGEF1 GABRE DOCK8 STK3 LEF1 TAF10 H2AX LRCH1 PABPC4 IRX1 CD36 TECR PTTG1 NDFIP1 VTI1B RPN1 NDST3 ACTN1 HLA-DMB RASGRP1 SLC12A6 PARVG UTRN TPM3 OS9 YBX1 CCND3 SLC44A1 WRN S100A10 DUSP23 SRA1 DACH1 CYSTM1 FBXO11 PELI2 STK4 SLPI ARPC3 CPM CNOT2 SIRPA SFXN1 GXYLT2 CCR1 KAT6A FRYL MTMR1 COX5A BASP1 TSPAN14 UBA6 EZR AKAP12 H2AZ1 RNASE3 CTSZ PRMT2IP GALNT2 EVI5 CEMIP2 LRP1 NCOA2 COMMD10 PRKDC GAA CTNNBL1 ARRB2 PCDH10 MAP2K4 FAM20C NCF1 RAB29 BRI3BP GUSB PDLIM5 PDS5B TMEM167A SIT1 PIK3CA VPS13C ACAT1 PICALM CKLF HDLBP VPREB1 CADM1 ARPP21 NID1 RANBP9 NME2 ROCK1 ARL8A NCOA1 UQCRH PCNX4 SP3 STT3B ELOB CDC50A SH3RF1 RB1CC1 HBD GALNT6 XRCC6 PDIA6 ARL4C KDM6A GALNT7 SURF4 PDIA3 TPP1 PPP3R1 CENPM SLC71A1 HRH2 ITFG1 TNFRSF13C RRP12 EFR3A VCAN SCP2 PHC3 SPCS1 LZTFL1 MOB1A BLVRB DAPP1 ATP6V0B ELMO1 CASP1 CHI3L2 CHIC2 CD2 PTCRA DPYD SNRNP25 NEK7 MED14 AK2 MS4A7 AFF1 PRDX3 MT-ATP8 ADK NDUFS8 TPM1 TNFAIP8 MYO1G ELK3 TMEM236 UQCC2 ABHD17B TUBA1B PRTN3 AGFG1 CPQ NIPBL USP3 PPP1CA TRAK1 ID3 PIGT ADAM10 AKAP19 DOCK10 AGPS PREX1 UBR4 BACH2 MCM2 CYFIP2 ATF2 COG5 FAM53B RHOC HPS4 GRK2 PIK3CG ATP6V1E1 RGS19 TASP1 PHACTR3 PPP6R3 ZFP36L1 LCN8 CNIH4 SLC35D1 SERPINB8 SEC63 VPREB3 PFN1 P2RY8 MS4A3 ASRGL1 PPIF TUBA4A MTUS2 DHRS9 FBXO33 TMEM176A PIKFYVE HMGCS1 USP34 QSOX1 CENPW TBC1D1 GSK3B LAPTM5 LIMD1 CRY1 SMARCA4 PLXNC1 LCK ABTB3 CMTM6 EHBP1L1 UBA1 MEGF9 LGALS2 TCF12 KIAA0930 LCP2 CTSH TERF2 PPP2R5C ATP6V1A MYCBP2 CAMK4 CAMK1D GPATCH8 TCF7 CTDSPL2 ITGAX DHX9 AUTS2 TMEM131 RERE PLD3 MICAL1 MSN ATP6V0D1 POMP MT-CO2 QRSL1 SPTAN1 DHRS3 WAS DCXR CLASP1 MEF2A CYRIB ZDHHC20 UQCR11 CKS1B HMGA1 MEIS2 COX7A2 DGKD RNF138 MZT2A TMCC1 ITGA2B CDKN2C RPN2 MTF2 UBR5 ZNF385A RABGAP1L ACTB CAPN2 THUMPD2 NOS1AP LCP1 ST8SIA4 PENK CDC42SE1 TKT TGFBR2 ADAP1 CUL3 GP9 LAT NDFIP2 ADAM15 MON2 ATP6V1H SLC35E3 WDPCP S100P GPI SH3TC1 CRYBG1 HBS1L PHPT1 TMSB4X NAV1 ERBIN ENTPD4 CHID1 ACSL4 SSR4 PKN2 MPEG1 FGR HSPA8 TSNAX AZU1 MFSD1 DPP7 CTSD ANK1 ARPC5 MT-ND1 IMPDH1 SRGAP2 CAPZA2 AFF3 DUT TSPAN13 ANKRD17 CTSB AMBRA1 TMT1B MARCKS CASK TADA3 PHIP GMPR DIP2C RAB27B SCML2 NDUFS6 PAX5 FPGS IQGAP1 ATOSA EXOC4 CUL1 RNPEPL1 SMURF1 E2F1 RASA2 ARHGDIA PTBP2 AGTPBP1 MCEMP1 PSAP HYAL3 SFMBT2 EDEM1 RLF PCLAF TMEM154 BCAS4 C19orf38 CD79B ATAD2B PRRC2B EIF4G3 NUP88 ARPC4 NCF2 DNAJC3 RFX3 FGFR1 CALM3 B4GALT5 ADAP2 NNT MPIG6B MCM6 RABEP2 MCM5 LBH HELLS CAP1 RIC1 TM9SF3 MAPKAPK2 UVRAG TRAPPC9 UBL5 CBX4 PTBP1 G6PD IL32 GBA1 SPCS3 ZNRF2 MT-CO1 AHCTF1 SLC25A5 MSLN HIF1A PFKL MTSS1 ZNF106 UPP1 USP6NL PTK2 FRAT2 SH3BGRL FLNB LMAN2 BARD1 FBXW5 ATP5F1E SDK2 ELF1 SELENOW NAMPT LILRB2 SERF2 NICOL1 CLEC2D CD86 NDUFA2 CEP85L PXK HDAC4 TRPM4 PAK2 VCL KDELR2 PHACTR1 CD3D ARHGAP45 TLE4 IL17RA DDT MSH3 CD68 ACSS1 CYCS TRA2A ARAP2 PRELID1 SCMH1 STARD7 PLEKHG1 CD163 DIAPH1 TMA7 RAD51B CD48 CMIP IFNGR2 STAT2 ZNF148 STK24 DAGLB VAT1 COX17 RNGTT USP24 ITGB7 ZYX NOTCH2 RCBTB2 RRM2 ZFAND6 COLGALT1 NDUFS7 JMJD1C SYK NUMB TMEM263 KBTBD11 TAPT1 CD3E PSMD1 PDIA4 CNRIP1 SUPT3H SMIM1 PSME4 MKLN1 ASXL1 SLFN5 FCHSD2 PNPLA6 WAC DTYMK ANXA3 AURKAIP1 HVCN1 CLMB GBE1 EMB ARHGEF7 TMEM176B NAGA KLHL2 CCDC69 NF1 MARCO ATP5MJ RNASEH2C PPP1R12A NBEAL2 PSTPIP2 KCTD12 PTGS1 MYBL2 CX3CR1 XPO4 PDCD10 HIGD2A MYO7B PILRA FGD2 RABGEF1 RAB27A SOS2 GAPVD1 RCAN1 MRTFA CERS6 PRKCD CCL23 VKORC1 OAZ1 MLXIP HMCES ELF2 CRTAP JAK2 RNF175 HIGD1A LAIR1 MGMT TNFSF13B FOXO1 MME SVIP KIF22 DUSP3 AP1G1 STRBP HCLS1 CPVL IGF2R ARHGAP25 ADISSP FAR1 BCAS3 MYL4 ZFR HMGN2 APBB1IP PIK3AP1 ODC1 MAP4K4 DLC1 LPP RPS6KA4 PAK1 PRR13 MBNL1 IGFBP5 METRNL PSMA6 KRT1 ATP2A3 MT1E ATP11B PBX1 FBXL17 LIMD2 SRSF7 CORO1A IL10RA AP1M1 SYVN1 PGAM1 EIF4EBP2 ARF6 PLEKHB2 CDK13 LTB4R CHCHD10 FLNA TLX3 PDE4D UBE2E2 RAPGEF1 RNASE6 SORT1 UQCRQ SLC66A1 IDH2 STK39 GRK3 LGALS3 SH3BP2 IL7R RHOA RASSF4 CNOT6L BTG1 CHST15 SLC25A37 PTPN18 FGD4 ATP9B SCIMP CA1 THEMIS2 ALOX5AP LYST CHD7 SPG21 PSTPIP1 FCER1A COX6B1 HCK TYMS PITPNM2 LAMP1 HSP90AA1 BLOC1S1 DAZAP2 CD302 LRRC25 ACTR2 SMAP2 RNH1 FCGRT EFHD2 RTN4 OGFRL1 GNG2 PTAFR BAG1 STAG1 SCPEP1 GSR TRIP12 SFMBT1 SH3BP5 MYLK SEC11C TNRC6A SPON2 VRK1 CANX UXS1 TENT2 ABI1 LDLRAD4 SCN3A EDEM3 POU2AF1 IFNGR1 DOK2 PUM2 RHOB SIGLEC10 MTMR6 MBD5 ANAPC11 CENPC TMSB10 SIPA1L1 GAB2 HES4 FIP1L1 CSK TIMP3 CAPNS1
Column: BLOOD_BLD-2024-027270-mmc6.xlsx-Down-regulated_HSPC-like_genes-GeneName

Genes (125): CEBPD KLF3 STAT3 FOXJ3 IRF2 E2F4 ATF3 JUNB RUNX1 SRF MEIS1 NFAT5 ELF1 NFE2L2 HOXB4 YY1 NFIX TCF4 MYB BPTF NFYC ETS2 KLF2 FOS XBP1 PBX3 FOXN3 BBX STAT5B CIC RFX3 ZBTB7A STAT1 HOXA7 RELA BCL11A NFATC1 STAT5A ZEB1 LMO2 FOSB MEF2A JUND HOXA6 NFKB2 FOXK1 NFYB HHEX NR4A2 ZKSCAN1 HOXB2 LYL1 ENO1 HOXA5 KLF6 MECOM EGR1 KLF9 HIVEP1 ID2 HOXA11 FOXC1 HOXA9 ZNF75A ZFY MAFG ETV6 RFX1 IRX3 HOXB3 CREB3 ZNF333 PLAGL1 MEF2D MEF2C MAFF MYC CEBPA HOXA3 ETS1 CEBPG CTCF RFX2 SIX3 ERG CEBPB SPI1 NRF1 NFE2 NR3C1 NFATC3 TFDP2 ELF2 YBX1 PURA CREM ZNF384 CUX1 FOSL2 SP1 CEBPZ NFKB1 FOXP1 SOX4 TCF7L2 GATA2 NFIC NR1H2 HMG20B NFIL3 RELB STAT6 IRF1 REL FOXN2 TCF12 THRA MYCN SMAD5 IKZF1 SOX12 HMGA2 JUN NFYA JDP2
Column: BLOOD_BLD-2024-027270-mmc7.xlsx-AllTF_Information-TF

Genes (6): HOXA5 FOSB JUNB HOXA3 HOXA9 CEBPA
Column: BLOOD_BLD-2024-027270-mmc8.xlsx-Shared_TRN_edges_coreSet-TF

Genes (48): IRF1 BAALC CD44 RPL39 RPL26 CEBPA SERPINB1 ZFP36L2 RPS24 HHEX DUSP1 RPS27A ANGPT1 TAOK3 RAB13 ANXA1 RAB8A RPL18A RPS21 SELL SPINK2 FOS SPN RPL32 MBOAT7 NCOA7 HOXA5 MPG XBP1 IRF2BP2 DDAH2 STING1 KLF2 CD34 HOXA6 LYL1 EBPL RSL1D1 RPS18 EGFL7 TPT1 PRSS57 PNRC1 FOSB RPL18 HOXA10 HOXA9 CALCOCO2
Column: BLOOD_BLD-2024-027270-mmc8.xlsx-Shared_TRN_edges_coreSet-gene_name

Genes (564): MBOAT7 IGF2BP2 MYCN PAG1 TCF4 MED13L SAP30 STAT3 LYN CALCOCO2 TPT1 RBM3 H4C5 CLK1 BCR HLA-E DDX17 CD164 JUN CASP6 MGLL ACTN4 ZFP36 ARRDC3 OGT BST2 EIF4A2 VSIR TCEAL4 ATRX H2AC11 PPP1R10 MAMDC2 RPL37A KDM5B STING1 VANGL1 SEPTIN11 XBP1 S1PR4 IL18 CEP170 ATP6V0E1 RPL31 SQSTM1 CCNI FXYD5 ANXA2R KMT2A CD151 CXXC5 SMC4 CDC42EP3 LY6E BNIP3L MDFI LTBP1 MMP2 SOD2 SLC75A1 PTPRE RHOH GADD45B PTPN7 ARHGAP5 PROM1 TFDP2 FTL DENND11 IER2 MYO1F PRSS57 RPL13 CLEC2B MYC TNRC18 SEPTIN6 STK26 MAFG FAM117A CD63 ZNRF1 KAT6B ST8SIA6 SOX4 IMPDH2 NUP214 CD9 KLHL24 CMBL NFKBIZ H2AC8 LAT2 CLDN10 PBX3 LTBP3 CD81 ITM2B DARS1 DNTT ZSCAN18 SDCCAG8 NEGR1 TSPO SUMO3 UBA52 CD44 COMMD3 HCST TAF1D ZMIZ1 ITM2C SDCBP RAB13 RHOG ZRANB2 IRF1 TFPI NFIL3 RHPN1 ITGB2 MAP3K8 TMX4 ARMH1 SPN USP44 CD82 ERAP2 PRXL2C LIMS1 CYBA ATF3 MYADM AIF1 LGALS1 MGST1 MCTP2 ATP2B1 ZNF326 NFKBIA ANXA7 RPL17 CHD9 ORAI1 GYPC CAT CPNE8 DIPK1C LAPTM4A JUNB RAMP1 TTC3 HOXA9 MTIF3 CAMLG LSM7 TIMP1 CLNS1A CASP4 NT5DC3 FOSL2 KPNA5 KLF9 ATP1B1 CITED4 C12orf57 RNF130 PURA HOXB2 CD37 ATP8B4 BMI1 BCL2 IGLL1 WDR45B GMDS ANGPT1 CST3 H2BC18 CCNL1 CEP70 ADA HOXB4 VASP RPS27 JUP GNAQ SRI H1-2 HOXA7 GRHPR HOXA10 MRPL33 SLC25A29 IRF2BP2 AKAP9 SRSF8 RTN4 HOMER3 PDZD8 DST MEF2C JARID2 ODF2L EEF2 PNRC1 AMD1 TMEM123 BCL11A ERGIC1 ITPR2 INPP5D H1-4 ZNF22 TARBP1 IFI6 S100A11 PLAGL1 ARID1B RSRP1 SATB1 ITM2A PPP1R18 GOLGA8N PNN CEBPA RACK1 PPM1K RPS6 RPL38 RPS19 MPG STMN3 TESC NPW S100A4 PLPPR3 MIDN ENG BIN2 DUSP10 VIM CNST IGSF10 PLCB1 FKBP5 GATA2 CELF2 UPF2 CCNA1 RPGR SLC4A7 RASGRP3 ZBTB20 ARID4B AMN MATK MLLT3 EGFL7 PIK3R1 RNASET2 GBP4 GLS IFI16 CUX1 GCC2 NBDY BAHCC1 CCDC59 CD47 LMO4 RCN2 PROK2 ACTN1 HMGN3 ZNF91 TGFB1 CFLAR EIF4A1 ITGB1 TMEM65 TIA1 OCLN KIT CD99 DNAJC1 S100A6 CCND2 FLT3 ID2 FNBP4 TSPAN2 HNRNPA1 RPL22L1 TBCC NRXN2 LYL1 RNF220 HLA-B PKD2 SLC38A1 KRT18 RPS18 DSC2 RIPK2 SPATC1L MSI2 HLA-C NKG7 EMID1 NR3C1 MAP7 LRRFIP1 MEST WDR83OS TMIGD2 CLINT1 RPL9 ITGA4 RPL7 CCN2 PLEKHA5 TAOK3 ETS1 RPS9 LUC7L3 ASAH1 SPI1 H2BC15 SLC25A36 NKTR SPNS2 SYTL1 CYTH4 EPC1 C3orf80 RPL37 H4C3 CALR AHNAK RUNX1 SINHCAF CTSW CA5B SSBP2 CDK6 PGM2L1 RPL3 JUND RPL13A RILPL2 FTO EIF2S3 DIPK1B RUFY3 PCMTD1 ZMYM2 HLA-A QPRT CPXM1 EIF2AK2 DNAJB6 TYROBP N4BP2 ANKRD28 XAF1 MIS18BP1 MSRB3 FOXC1 CASP8 HOXA6 PBXIP1 FXR1 SRSF5 GNA15 C1QTNF4 DAD1 ZBTB10 TRAF5 HOXA3 TUT4 RBM39 LYST SORL1 TTC27 ARL6IP5 OCIAD2 FSCN1 RAC1 CDC42SE2 CD52 RCSD1 HHEX SLC17A9 PLCG2 CD34 KANSL1 FCER1G SLC9D1 TPM4 WASHC4 EIF3M HOXA5 MIB1 CEBPG BTG2 RHEX TXNIP RPL23A EMP3 PRMT2IP RPS26 CEBPB ZNF439 CARD19 RPL15 GSN HSH2D DPPA4 IGFBP2 IFITM2 MDM4 ZNF292 FTH1 ZNF609 TMEM59 ACAP1 FNBP1 ADGRE5 MACF1 CFAP36 TNRC6B GNPTAB ATXN7L3B H2AC6 EPS15 APPL1 RABAC1 TOX STAT1 SMIM3 LGALS3BP SERPINB1 RFLNB KLF3 BBX SYPL1 ALOX5AP RPAP2 IGFBP7 LSP1 SELENOP VAT1L IFI44 RPL6 ATF7IP2 BSPRY CASP3 SMIM26 EAF2 CDKN1C EVA1B PLIN3 SSBP4 MCL1 FOSB C1orf162 BPTF GPR174 CHST11 H2BC21 N4BP2L2 GOLIM4 GNG11 SCAF11 PECAM1 ZEB2 CCS H2BC5 HMGA2 BAALC RNF125 TAGLN2 ETV6 TSTD1 H2AJ PTPN6 NOP53 PTPN14 IGF1R SPNS3 ZEB1 RSL24D1 YBX3 TMT1A ENO1 MAT2A KLF6 GUCY1A1 ABI2 RAB8A ZKSCAN1 SPART RAB7B CTSS CCNB1IP1 CDCA7L LEPROT PLSCR1 ARGLU1 NFIX KRT8 TENT5A MAN1A1 ANXA1 RPL10A RPS11 RALGPS2 EGR1 VMP1 NCOA4 RHOBTB3 ERG DDAH2 RIN3 PTEN MACROH2A1 CHST12 TBC1D15 TARS3 FHIP2A LATS2 PTTG1IP SELL EBPL CD200 SERINC5 RPS28 DUSP1 FOXP1 PPA1 LMO2 TRPS1 CRBN B2M PLAC8 RPL35 SMIM24 CREBRF SLC39A10 LYZ ARSD RPS27L PLEK NET1 RSL1D1 IFRD1 MAGED2 HOXB3 APEX1 IRAK3 POLR1F MTURN LPCAT2
Column: BLOOD_BLD-2024-027270-mmc9.xlsx-OverallGenes_DrugScore_Updated-GeneName

Paper: PMC12163743
